Source: Rummagene, which extracts columns of genes from supplementary tables. Genes are given as human symbols even where the study used another organism, and not in the table's order.

Genes (5): MMP13, MMP2, MMP9, GAPDH, MMP3
Column: TSWJ2015-631369.nxml--Gene
Caption: reaction mixtures consisting of 2 μL cDNA, specific primer set (0.2 μM final concentration; **Table 1**)  Sequences of the primers used in this studyMMP-2RMMP-3MMP-9MMP-13GAPDH

Paper: PMC4496492
